Paper: PMC7387311
Source: Rummagene, which extracts columns of genes from supplementary tables. Genes are given as human symbols even where the study used another organism, and not in the table's order.

Column: 41375_2020_743_MOESM1_ESM.docx-2-n
Caption: Forty patients comprised the PPS (Supplementary Table **1**)  Supplemental Material
Genes (10): CARD11, CD79A, CDKN2A, CDKN2B, EZH2, MYD88, NFKBIA, PRDM1, TNFAIP3, TP53
